Gene lists read by software from the paper's tables and supplementary files (Rummagene). Names were converted to human gene symbols, whatever the organism studied; row order is not kept.

Genes (42): ACTB, ADIPOQ, ADM, AGT, AGTR1, AGTR2, AHR, AKT1, AKT2, AKT3, AMBN, ANXA2, APC, AQP1, AR, ATF2, ATF3, ATF4, ATM, AVP, BAX, BCAR1, BCL2, BCL2L1, BMI1, BMP2, BMP4, BMP6, BMPR1A, BMPR1B, BRCA1, BRCA2, BTRC, CALCA, CASR, CAV1, CBL, CBX2, CCL13, CCL2, CCNA2, CCND1
Column: 41536_2017_9_MOESM2_ESM.csv--ABL1
Caption: Supplementary Dataset 1

Genes (42): CCN2, CCND3, CCNE1, CD40, CD44, CDC42, CDC73, CDH1, CDH13, CDK2, CDK4, CDKN1A, CDKN1B, CDKN2A, CEBPA, CEBPB, CGA, CHGA, CHUK, CITED2, CLTC, CNR1, COL1A1, CREB1, CSF1, CSF1R, CSF2, CTCF, CTNNB1, CTSB, CXCL12, CXCL3, CXCR3, DACH1, DCN, DDR2, DDX5, DICER1, DKK1, DKK3, DMP1, DOK1
Column: 41536_2017_9_MOESM2_ESM.csv--CCND2
Caption: Supplementary Dataset 1

Genes (42): EDN1, EGF, EGFR, ENG, EP300, EP400, EPCAM, EPHA2, ERBB2, ERBB4, ESR1, ESR2, ETV6, EZH2, F2, F2R, FADD, FANCD2, FAS, FBXW7, FGF1, FGF10, FGF13, FGF18, FGF2, FGF4, FGF7, FGF9, FGFR1, FGFR2, FLI1, FLT1, FN1, FOS, FOSL1, FOSL2, FOXC1, FOXO1, FOXO4, FRMD6, FSHR, GADD45A
Column: 41536_2017_9_MOESM2_ESM.csv--DUSP1
Caption: Supplementary Dataset 1

Genes (40): GH1, GHR, GJA1, GLI2, GNRH1, GPER1, GPI, GRB2, GRN, HBEGF, HDAC7, HGF, HGS, HIF1A, HMOX1, HOXA10, HOXA5, HOXB13, HPSE, HRAS, HTR2A, HTR4, HUWE1, ICMT, ID2, IDH2, IFNAR1, IFNG, IGF1, IGF1R, IGF2, IGFBP3, IGFBP4, IGFBP7, IHH, IKBKB, IKBKG, IL10, IL13, IL15
Column: 41536_2017_9_MOESM2_ESM.csv--GATA1
Caption: Supplementary Dataset 1

Genes (41): IL18, IL1A, IL1B, IL21, IL22, IL24, IL4, IL6, IL6R, ILK, INHBA, INHBB, INS, INSR, IRF6, IRS1, ITGA1, ITGA5, ITGAV, ITGB1, ITGB3, JUN, JUNB, JUND, KDM2B, KHDRBS1, KITLG, KLF10, KLF4, KLF5, KLK3, KMT2A, KRAS, KRT17, KSR1, LEP, LEPR, LGALS1, LGALS3, LIF, LIN9
Column: 41536_2017_9_MOESM2_ESM.csv--IL17A
Caption: Supplementary Dataset 1

Genes (42): LUM, MAP2K1, MAP2K3, MAP2K6, MAP3K1, MAP3K5, MAP3K7, MAPK1, MAPK14, MAPK3, MAPK8, MAPK9, MCF2, MDM2, MDM4, MED1, MEN1, MET, MIF, MMP2, MMP9, MSTN, MSX2, MYBL2, MYC, MYCN, MYOD1, NAB1, NAB2, NDRG1, NF2, NFKB1, NFKBIA, NFYA, NGF, NGFR, NOG, NOS3, NOTCH1, NOX4, NPM1, NR3C1
Column: 41536_2017_9_MOESM2_ESM.csv--LTF
Caption: Supplementary Dataset 1

Genes (42): NUPR1, OGT, OSM, PBX1, PDGFB, PDGFC, PDGFRA, PDGFRB, PF4, PGF, PGK1, PHLPP1, PIK3CA, PLAT, PLAU, PLK2, PML, POSTN, PPARG, PPBP, PPM1D, PPP5C, PRKAA1, PRKCA, PRKCD, PRKCH, PRMT6, PROC, PSMD10, PTCH1, PTEN, PTGS2, PTH, PTHLH, PTK2, PTPN1, PTPN2, PURA, RAC1, RAF1, RARA, RASGRF1
Column: 41536_2017_9_MOESM2_ESM.csv--NRAS
Caption: Supplementary Dataset 1

Genes (41): RBL1, RBL2, RCE1, RECK, RELA, RET, RETN, RHEB, RHOA, RHOB, RLN2, RNASEH2B, RUNX1, RUNX2, RXRA, S100A11, S100A9, SERPINF1, SFRP1, SHH, SIN3A, SIRPA, SIRT2, SKI, SKIL, SKP2, SLC12A6, SMAD3, SMAD4, SMAD7, SMARCA4, SMARCB1, SMO, SNAI2, SOCS1, SOD2, SPARC, SPHK1, SPHK2, SPP1, SRC
Column: 41536_2017_9_MOESM2_ESM.csv--RB1
Caption: Supplementary Dataset 1

Genes (41): STAT3, STMN1, TAF4, TERT, TF, TGFA, TGFB1, TGFB1I1, TGFB2, TGFBR2, THPO, THRA, THRB, TIMP1, TLR4, TNF, TNFRSF10B, TNFRSF11A, TNFRSF12A, TNFRSF1A, TNFSF10, TNFSF11, TNFSF12, TP53, TP63, TP73, TREM2, TRIM24, TSC2, TSG101, TWIST1, TXN, TXNIP, UIMC1, VCAN, VCL, VDR, VHL, VIP, WNT1, WNT16
Column: 41536_2017_9_MOESM2_ESM.csv--STAT1
Caption: Supplementary Dataset 1

Genes (42): AATF, ABL2, ADAM12, AGER, APAF1, APP, ARID1A, ARRB2, ATF6, ATG5, ATG7, ATN1, AXIN1, BAK1, BCL2L11, BCL6, BECN1, BIRC5, BLM, BNIP3L, CA4, CASP3, CASP7, CASP8, CAT, CD40LG, CDC20, CDK1, CDKN2C, CHEK1, CHRM1, CLU, COL2A1, COPS5, WNT3A, WNT5A, WRN, XDH, YAP1, YBX1, YY1, ZBTB17
Column: 41536_2017_9_MOESM2_ESM.csv--WNT2
Caption: Supplementary Dataset 1

Genes (41): CCN1, CTBP1, CYP19A1, CYP1B1, DAXX, DDIT3, DDX3X, DIABLO, DNMT1, E2F1, E2F2, EGR1, EGR2, EIF2AK3, EIF2AK4, EIF4E, EIF4EBP1, EIF6, ELK1, ERG, ETS1, FES, FKBP4, FLNA, FOXO3, GADD45B, GNB2, GRID2, GSK3B, HIPK1, HIPK2, HSF1, HSPA5, HSPD1, HTT, ID1, IFI16, IFNA2, IGF2R, IRF1, RIGI
Column: 41536_2017_9_MOESM2_ESM.csv--CRHR1
Caption: Supplementary Dataset 1

Genes (42): ITGA6, KLF2, LEF1, LGALS8, LIPE, LMNA, LRPAP1, M6PR, MAD1L1, MAP1S, MAP2K4, MAP2K7, MAP3K8, MAPT, MBTPS1, MECOM, MMP14, MNT, MRTFA, MTOR, MUC1, MXD1, NCK1, NCK2, NELFB, NFE2L2, NFIC, NFKBIB, NLRP3, NPC1, NR0B2, NR1H2, NR1H3, NR4A1, NTRK1, PAK1, PARP1, PARP2, PEBP4, PEG3, PIAS1, PIK3CG
Column: 41536_2017_9_MOESM2_ESM.csv--IRF3
Caption: Supplementary Dataset 1

Genes (40): NHERF2, PIK3R2, PIN1, PLAGL2, PLCG1, PLG, PPP3CA, PRKCZ, PRKDC, PRL, PSEN1, PSEN2, PTK2B, PTPN11, PYCARD, RALB, RALBP1, RHOC, RIPK1, RNASEL, RPS6KB1, S100P, S1PR1, SCP2, SEMA3F, SERPINB2, SFRP4, SGPP1, SHOX, SIRT1, SLC9A1, SLK, SMAD2, SRCAP, STUB1, SUMO1, SYK, SYVN1, TANK, TBK1
Column: 41536_2017_9_MOESM2_ESM.csv--PIK3R1
Caption: Supplementary Dataset 1

Genes (42): ACVR1, ACVR2B, ACVRL1, ADAMTS7, ADRB1, ANXA6, APOE, ARID5B, ATP2A2, BAG6, BMP7, BMPR2, BSCL2, C5, CALCR, CARM1, CAST, CCL5, CCR2, CD200, CD38, DCAF1, TFDP1, TGFBR1, TGM2, TNFAIP3, TNFRSF1B, TP53INP1, TRADD, TRAF2, TRAF6, TRIM29, TSC1, UBA1, USE1, USP18, VEGFA, VIM, WWOX, YES1, YWHAZ, ZNF346
Column: 41536_2017_9_MOESM2_ESM.csv--TCF4
Caption: Supplementary Dataset 1

Genes (42): CEBPD, CITED1, CMKLR1, CTNNBIP1, DYNLL1, ELF4, ENPP1, EPHB4, FHL2, FOXA2, FSTL3, FZD9, FZR1, GAB2, GATA2, GDF2, GDNF, GLI1, HAS2, HDAC1, HDAC3, HEY1, HMGA2, HSD11B1, HSPG2, ID3, IFNB1, IL11, IL3, IL7, INPP4B, INSIG1, JAG1, LAMC1, LGALS9, LILRB3, LOXL2, MDK, MEF2C, MGP, MITF, MMP1
Column: 41536_2017_9_MOESM2_ESM.csv--CDK9
Caption: Supplementary Dataset 1

Genes (41): MYD88, MYOC, NAMPT, NCOR2, NFATC2, NOS1, NOS2, NR1H4, NR1I2, NR2F1, NR3C2, NRP1, PIAS2, POR, PPARA, PPARGC1A, PPARGC1B, PRDM16, PRKACA, PRKCE, PRKD1, PTPRE, RARB, RARRES2, RGS10, RGS2, S100A8, SCD, SIK3, SIRT6, SMAD1, SMAD5, SMARCA2, SNAI1, SOX2, SOX9, SP7, SQSTM1, SREBF1, STAT5B, STAT6
Column: 41536_2017_9_MOESM2_ESM.csv--MMP3
Caption: Supplementary Dataset 1

Genes (40): ABCA1, ABCG1, ACTA2, ADAM10, ADRA1B, AGPAT2, AMHR2, ANKRD17, ANXA7, B4GALT1, CCR5, CDH2, CDH5, CIDEB, CSNK2A1, E2F4, EFEMP2, EPB41, EPO, F3, FBN1, FGF21, FMOD, FOXC2, FUT8, GFI1B, HBB, TBL1X, TCF7L2, TFRC, TLR2, TLR3, TLR9, TOB1, TRIB3, TWIST2, VASP, VGLL3, WNT11, ZBTB7A
Column: 41536_2017_9_MOESM2_ESM.csv--TAL1
Caption: Supplementary Dataset 1

Genes (41): ELP1, HOXD3, IKZF1, IL1RN, IL2, INHA, ITGA11, ITGA4, ITGB8, KDM3A, KIF3A, KLF1, LDLR, LTBP4, LYN, MAPK7, MC3R, MRAS, MYF6, NCOA2, NECTIN3, NFATC3, NKX2-1, NRG1, PAX1, PDE3B, PGR, PKD1, PLSCR3, PPP1R15A, PPP1R3A, PRKG1, PRRX1, PTPRJ, SHC1, SIM1, SIN3B, SLC8A1, STAT5A, TBX1, TEK
Column: 41536_2017_9_MOESM2_ESM.csv--HIST1H1C
Caption: Supplementary Dataset 1

Genes (41): ANGPT1, ANGPT2, BCR, CAPN2, CCL17, COL11A1, COL7A1, CREBBP, CSF3, CSF3R, CYP51A1, DMD, DNM2, EHD1, ENPP2, ERBB3, ETV1, EZR, F7, GNA12, HAND1, HMGB1, HSD17B4, IFNGR1, IL16, IL17F, IL1R1, ITGB1BP1, KIT, LMX1B, LRP1, PXN, RACK1, TGFB3, THBS1, TIMP2, TUBB1, VWF, XIAP, ZFP36, ZYX
Column: 41536_2017_9_MOESM2_ESM.csv--TFAP2A
Caption: Supplementary Dataset 1

Genes (41): ACKR1, AMER1, CDX2, COL18A1, COMMD3-BMI1, CRKL, DDR1, DNMT3B, DVL2, DVL3, E2F3, E2F5, E2F6, ECE1, EFEMP1, EPHB2, GDF11, GNAI3, HELLS, HOXA4, HOXA9, HOXC6, HOXC8, ITGB2, JAG2, LMO4, MECP2, MEOX2, MTF2, MYF5, MYOG, PAX8, PER1, PLAGL1, PLXND1, RBPJ, SIM2, SLC13A1, SLC19A1, TBX5, ZEB1
Column: 41536_2017_9_MOESM2_ESM.csv--MSX1
Caption: Supplementary Dataset 1

Genes (42): ABCB4, COL4A3, CRY2, FLT3, FLT3LG, GABPA, GATA4, GFI1, HDAC2, IL15RA, IL5, JAK2, JAM2, KDR, L3MBTL1, MEIS1, MERTK, MMP7, MYB, MYH11, NR5A1, NT5E, NUP98, PECAM1, SOX4, SP1, SP3, SPRY4, SULF1, SULF2, SUZ12, TAB1, TASP1, TCF3, TFPI, TM7SF2, TRIM63, UGCG, WT1, ZBTB16, ZMPSTE24, ZNF521
Column: 41536_2017_9_MOESM2_ESM.csv--SMURF2
Caption: Supplementary Dataset 1

Genes (42): ADAM17, ALDH1A2, ASXL1, BTG3, CD151, CEBPE, CRY1, CXCR4, DIAPH1, DNASE1L3, EED, ELAVL1, FANCA, FOXM1, FUT7, GAST, GHRHR, HEY2, HNF1A, HSP90AB1, IFIH1, ING5, ITGA2, KMT2E, LCN2, MAP3K11, NCOA1, NQO1, OSTF1, PCLAF, POU2F1, PRF1, PRLR, PTAFR, RCAN1, RCHY1, SELP, SH2B3, SOD1, TET2, TICAM1, ZNF384
Column: 41536_2017_9_MOESM2_ESM.csv--ATP7B
Caption: Supplementary Dataset 1

Paper: PMC5677954
